Paper: PMC10897517
Source: Rummagene, which extracts columns of genes from supplementary tables. Genes are given as human symbols even where the study used another organism, and not in the table's order.

Column: mmc2.xlsx-Level_1_Pathway-Protein_Name
Genes (312): ABL1, ABRAXAS1, ACD, ACTB, ACTL6A, ACTR5, ACTR8, ADPRS, ALKBH2, ALKBH3, ALKBH5, APBB1, APEX1, AQR, ASCC1, ASCC2, ASCC3, ATM, ATR, ATRIP, BABAM1, BABAM2, BAP1, BARD1, BAZ1B, BLM, BRCA1, BRCA2, BRCC3, BRIP1, CCNA1, CCNA2, CCNH, CDK2, CDK7, CENPS, CENPX, CETN2, CHD1L, CHEK1, CHEK2, CLSPN, COPS2, COPS3, COPS4, COPS5, COPS6, COPS7A, COPS7B, COPS8, CUL4A, CUL4B, DCLRE1A, DCLRE1B, DCLRE1C, DDB1, DDB2, DNA2, DTL, ELL, EME1, EME2, EP300, ERCC1, ERCC2, ERCC3, ERCC4, ERCC5, ERCC6, ERCC8, EXO1, EYA1, EYA2, EYA3, EYA4, FAAP100, FAAP20, FAAP24, FAN1, FANCA, FANCB, FANCC, FANCD2, FANCE, FANCF, FANCG, FANCI, FANCL, FANCM, FEN1, FTO, GEN1, GPS1, GTF2H1, GTF2H2, GTF2H3, GTF2H4, GTF2H5, H2AB1, H2AC14, H2AC18, H2AC20, H2AC4, H2AC6, H2AC7, H2AJ, H2AX, H2AZ2, H2BC1, H2BC11, H2BC12, H2BC12L, H2BC13, H2BC14, H2BC15, H2BC17, H2BC21, H2BC26, H2BC3, H2BC4, H2BC5, H2BC9, H3-4, H4C1, HERC2, HMGN1, HUS1, INO80, INO80B, INO80C, INO80D, INO80E, ISG15, ISY1, KAT5, KDM4A, KDM4B, KPNA2, LIG1, LIG3, LIG4, MAD2L2, MAPK8, MBD4, MCRS1, MDC1, MGMT, MLH1, MNAT1, MPG, MRE11, MSH2, MSH3, MSH6, MUS81, MUTYH, NBN, NEIL1, NEIL2, NEIL3, NFRKB, NHEJ1, NPLOC4, NSD2, NTHL1, OGG1, PALB2, PARG, PARP1, PARP2, PAXIP1, PCLAF, PCNA, PIAS1, PIAS3, PIAS4, PMS2, PNKP, POLB, POLD1, POLD2, POLD3, POLD4, POLE, POLE2, POLE3, POLE4, POLH, POLI, POLK, POLL, POLM, POLN, POLQ, POLR2A, POLR2B, POLR2C, POLR2D, POLR2E, POLR2F, POLR2G, POLR2H, POLR2I, POLR2J, POLR2K, POLR2L, POT1, PPIE, PPP4C, PPP4R2, PPP5C, PRKDC, PRPF19, RAD1, RAD17, RAD18, RAD23A, RAD23B, RAD50, RAD51, RAD51AP1, RAD51B, RAD51C, RAD51D, RAD52, RAD9A, RAD9B, RBBP8, RBX1, RCHY1, REV1, REV3L, RFC1, RFC2, RFC3, RFC4, RFC5, RHNO1, RIF1, RMI1, RMI2, RNF111, RNF168, RNF4, RNF8, RPA1, RPA2, RPA3, RPS27A, RTEL1, RUVBL1, SEM1, SIRT6, SLX1A, SLX4, SMARCA5, SMUG1, SPIDR, SPRTN, SUMO1, SUMO2, SUMO3, TCEA1, TDG, TDP1, TDP2, TERF1, TERF2, TERF2IP, TFPT, TIMELESS, TINF2, TIPIN, TOP3A, TOPBP1, TP53, TP53BP1, TRIM25, UBA52, UBA7, UBB, UBC, UBE2B, UBE2I, UBE2L6, UBE2N, UBE2T, UBE2V2, UBXN1, UFD1, UIMC1, UNG, USP1, USP10, USP43, USP45, USP7, UVSSA, VCP, WDR48, WRN, XAB2, XPA, XPC, XRCC1, XRCC2, XRCC3, XRCC4, XRCC5, XRCC6, YY1, ZNF830

Column: mmc2.xlsx-Level_2_Pathway_branches-Protein_Name
Genes (292): ABL1, ABRAXAS1, ACD, ACTB, ACTL6A, ACTR5, ACTR8, ADPRS, ALKBH2, ALKBH3, ALKBH5, APBB1, APEX1, AQR, ASCC1, ASCC2, ASCC3, ATM, ATR, ATRIP, BABAM1, BABAM2, BAP1, BARD1, BAZ1B, BLM, BRCA1, BRCA2, BRCC3, BRIP1, CCNA1, CCNA2, CCNH, CDK2, CDK7, CETN2, CHD1L, CHEK1, CHEK2, CLSPN, COPS2, COPS3, COPS4, COPS5, COPS6, COPS7A, COPS7B, COPS8, CUL4A, CUL4B, DCLRE1C, DDB1, DDB2, DNA2, DTL, ELL, EME1, EME2, EP300, ERCC1, ERCC2, ERCC3, ERCC4, ERCC5, ERCC6, ERCC8, EXO1, EYA1, EYA2, EYA3, EYA4, FEN1, FTO, GEN1, GPS1, GTF2H1, GTF2H2, GTF2H3, GTF2H4, GTF2H5, H2AB1, H2AC14, H2AC18, H2AC20, H2AC4, H2AC6, H2AC7, H2AJ, H2AX, H2AZ2, H2BC1, H2BC11, H2BC12, H2BC12L, H2BC13, H2BC14, H2BC15, H2BC17, H2BC21, H2BC26, H2BC3, H2BC4, H2BC5, H2BC9, H3-4, H4C1, HERC2, HMGN1, HUS1, INO80, INO80B, INO80C, INO80D, INO80E, ISG15, ISY1, KAT5, KDM4A, KDM4B, KPNA2, LIG1, LIG3, LIG4, MAD2L2, MAPK8, MBD4, MCRS1, MDC1, MGMT, MLH1, MNAT1, MPG, MRE11, MSH2, MSH3, MSH6, MUS81, MUTYH, NBN, NEIL1, NEIL2, NEIL3, NFRKB, NHEJ1, NPLOC4, NSD2, NTHL1, OGG1, PALB2, PARG, PARP1, PARP2, PAXIP1, PCLAF, PCNA, PIAS1, PIAS3, PIAS4, PMS2, PNKP, POLB, POLD1, POLD2, POLD3, POLD4, POLE, POLE2, POLE3, POLE4, POLH, POLI, POLK, POLL, POLM, POLQ, POLR2A, POLR2B, POLR2C, POLR2D, POLR2E, POLR2F, POLR2G, POLR2H, POLR2I, POLR2J, POLR2K, POLR2L, POT1, PPIE, PPP4C, PPP4R2, PPP5C, PRKDC, PRPF19, RAD1, RAD17, RAD18, RAD23A, RAD23B, RAD50, RAD51, RAD51AP1, RAD51B, RAD51C, RAD51D, RAD52, RAD9A, RAD9B, RBBP8, RBX1, RCHY1, REV1, REV3L, RFC1, RFC2, RFC3, RFC4, RFC5, RHNO1, RIF1, RMI1, RMI2, RNF111, RNF168, RNF4, RNF8, RPA1, RPA2, RPA3, RPS27A, RTEL1, RUVBL1, SEM1, SIRT6, SLX1A, SLX4, SMARCA5, SMUG1, SPIDR, SPRTN, SUMO1, SUMO2, SUMO3, TCEA1, TDG, TDP1, TDP2, TERF1, TERF2, TERF2IP, TFPT, TIMELESS, TINF2, TIPIN, TOP3A, TOPBP1, TP53, TP53BP1, TRIM25, UBA52, UBA7, UBB, UBC, UBE2B, UBE2I, UBE2L6, UBE2N, UBE2V2, UBXN1, UFD1, UIMC1, UNG, USP1, USP10, USP43, USP45, USP7, UVSSA, VCP, WDR48, WRN, XAB2, XPA, XPC, XRCC1, XRCC2, XRCC3, XRCC4, XRCC5, XRCC6, YY1, ZNF830

Column: mmc2.xlsx-Level_3_Branch_Activity-Protein_Name
Genes (257): ABL1, ABRAXAS1, ACD, ACTB, ACTL6A, ACTR5, ACTR8, ALKBH2, APBB1, AQR, ATM, ATR, ATRIP, BABAM1, BABAM2, BAP1, BARD1, BAZ1B, BLM, BRCA1, BRCA2, BRCC3, BRIP1, CCNA1, CCNA2, CCNH, CDK2, CDK7, CETN2, CHD1L, CHEK1, CHEK2, CLSPN, COPS2, COPS3, COPS4, COPS5, COPS6, COPS7A, COPS7B, COPS8, CUL4A, CUL4B, DDB1, DDB2, DNA2, ELL, EME1, EME2, EP300, ERCC1, ERCC2, ERCC3, ERCC4, ERCC5, ERCC6, ERCC8, EXO1, EYA1, EYA2, EYA3, EYA4, FEN1, GEN1, GPS1, GTF2H1, GTF2H2, GTF2H3, GTF2H4, GTF2H5, H2AB1, H2AC14, H2AC18, H2AC20, H2AC4, H2AC6, H2AC7, H2AJ, H2AX, H2AZ2, H2BC1, H2BC11, H2BC12, H2BC12L, H2BC13, H2BC14, H2BC15, H2BC17, H2BC21, H2BC26, H2BC3, H2BC4, H2BC5, H2BC9, H3-4, H4C1, HERC2, HMGN1, HUS1, INO80, INO80B, INO80C, INO80D, INO80E, ISG15, ISY1, KAT5, KDM4A, KDM4B, KPNA2, LIG1, LIG3, MAD2L2, MAPK8, MBD4, MCRS1, MDC1, MNAT1, MPG, MRE11, MUS81, MUTYH, NBN, NEIL1, NEIL2, NEIL3, NFRKB, NPLOC4, NSD2, NTHL1, OGG1, PALB2, PARP1, PARP2, PCLAF, PCNA, PIAS1, PIAS3, PIAS4, POLD1, POLD2, POLD3, POLD4, POLE, POLE2, POLE3, POLE4, POLH, POLI, POLK, POLQ, POLR2A, POLR2B, POLR2C, POLR2D, POLR2E, POLR2F, POLR2G, POLR2H, POLR2I, POLR2J, POLR2K, POLR2L, POT1, PPIE, PPP4C, PPP4R2, PPP5C, PRPF19, RAD1, RAD17, RAD23A, RAD23B, RAD50, RAD51, RAD51AP1, RAD51B, RAD51C, RAD51D, RAD52, RAD9A, RAD9B, RBBP8, RBX1, RCHY1, REV1, REV3L, RFC1, RFC2, RFC3, RFC4, RFC5, RHNO1, RMI1, RMI2, RNF111, RNF168, RNF4, RNF8, RPA1, RPA2, RPA3, RPS27A, RTEL1, RUVBL1, SEM1, SIRT6, SLX1A, SLX4, SMARCA5, SMUG1, SPIDR, SPRTN, SUMO1, SUMO2, SUMO3, TCEA1, TDG, TERF1, TERF2, TERF2IP, TFPT, TIMELESS, TINF2, TIPIN, TOP3A, TOPBP1, TP53, TP53BP1, TRIM25, UBA52, UBA7, UBB, UBC, UBE2I, UBE2L6, UBE2N, UBE2V2, UBXN1, UFD1, UIMC1, UNG, USP10, USP43, USP45, USP7, UVSSA, VCP, WRN, XAB2, XPA, XPC, XRCC1, XRCC2, XRCC3, YY1, ZNF830
